Gene lists read by software from the paper's tables and supplementary files (Rummagene). Names were converted to human gene symbols, whatever the organism studied; row order is not kept.

Genes (1703): LIMS1, DRAP1, PPP4R3A, RPL36, FAM133B, LRCH4, VPS37B, SLC9A7, HIGD2A, SP110, PTCH2, AFF4, ATP6V0E1, CPEB4, RPS5, ZMAT3, HNRNPH3, ACP5, PPA1, RNMT, SYK, GLG1, ATOSA, CD48, MT-ND3, ATP5F1E, PPHLN1, KLK1, SSBP3, SAMD9L, ZNF439, HECTD1, PICALM, CYTIP, BACH2, CDK5RAP2, MAP4K5, TNRC6B, MPRIP, TRIM22, PNPLA2, CYB561A3, TPR, ZNF148, NASP, RHOC, POU2F1, PLEKHG1, RIMKLB, RPL18A, HAPSTR1, NSD1, CD72, ZNF431, TMEM131, HLA-DMA, PER1, HMGN1, MYO9B, ZDHHC17, PPIP5K2, GAK, LRCH1, CLN8, SARAF, ZFP36L2, GIGYF1, ZNF638, RBM26, WDFY2, NEIL1, NUP58, NARF, COX6A1, GNL1, VCL, GTPBP1, PHKB, NBPF14, LRBA, HSPA5, FRYL, CCND3, OTUD1, OAS3, IKZF2, TBCA, HLA-DRB1, PPP1R9B, SETD5, ITPR2, MANBA, GOLGA8A, SRSF7, PTPN2, SF1, RUNX1, SCN3A, PML, PPP3CA, MBNL2, TAP2, FOXP1, RERE, KDM3B, USP24, NR4A1, BRD4, ITM2C, NCOR1, ID2, SELL, RCC2, C2CD5, NUP153, PTRHD1, KRTCAP2, FAM91A1, CD83, COMMD6, ABLIM1, IL4R, ARPC1B, UBR5, NDUFB11, MT-ND2, ARHGDIB, DDT, RACK1, SCAF4, SNX13, SYNE3, IER5, CREBBP, C12orf75, DICER1, ATP8A1, RBM5, RPS3, ZNF407, CLK3, FKBP1A, AFF3, KLHL24, CD79B, FAM53B, HERC1, TMEM131L, RBPJ, GRK3, NT5C3A, HDAC9, HSPA9, SENP7, ASXL1, FNBP4, DENND4A, SNX3, CLINT1, TMEM230, SLC12A6, MSI2, MYO1C, ADAMTS6, FXYD5, ATRX, ATP6V0B, UBR2, PHB2, AKAP9, TUBB4B, RBCK1, PARP14, KAT6A, USP6NL, RBM38, STIM2, PPP6R3, SREK1, UHRF2, CD1C, TNRC6C, PHF14, CDK5RAP3, EIF4A1, PPP1R14A, KMT2E, BRI3, USP36, SP140L, TMEM156, SLC7A6, NPIPB4, TENT2, RBBP6, RPL36A, MDH2, FAU, MAP2K7, SOD2, AMD1, RPS10, CLK4, ZFC3H1, CHCHD10, PARP12, PRDX6, ETS1, UBE2D2, MYO7B, IFI16, ATG16L2, HLA-B, SRSF6, MYL6, MIDN, KIAA0319L, PTOV1, CCDC50, ACAP1, ATP5MF, TOB2, SETX, LRCH3, MED13L, LMBR1L, CLCN7, NDUFB8, MT-CO1, STMN1, MYLIP, LSM10, VIM, PAXBP1, OAS2, AAK1, DMXL1, AMN, RALGAPB, TMSB4X, SRSF3, EML4, USP48, SAT1, ADAM10, ANKRD28, CCNL2, FUS, SNX29, DIP2B, ARID4B, ZNF280D, GABARAPL2, MICAL1, EEF1B2, EHMT1, CBX4, PYURF, MAP3K2, GOLGA4, DNAJB6, TOP1, CCNI, TAF1, SRGN, CREBRF, SAMD9, THOC1, RUBCNL, ADAM8, PSME4, GGNBP2, UBE3A, JUN, PAN2, JUNB, PIK3IP1, DOCK10, S100PBP, EIF3L, PSME1, ZBTB18, FAR1, IRF3, NPIPB5, CRAMP1, S100A6, ERO1B, RPL15, RANBP2, PCDH9, ATP5PF, TOMM22, ARHGAP5, USP34, ZFR, ZFAND5, H2AC6, RABEP2, VPREB3, CHMP5, CYTH4, SNX22, CEP170, BTAF1, SLC5A3, ZC3HAV1, CNR2, USP8, CD79A, ZMIZ2, UNC93B1, GYPC, GON4L, TYMP, CHD2, MT-ND4L, TMEM256, ERP29, FAM120A, IRAG2, POLR2A, TAOK3, CCDC88C, TNKS2, OFD1, SFT2D2, TRAF5, H3-3B, BCL2A1, PTPN1, AGO3, PDS5B, ARL6IP5, RPS27, NRDC, FTL, FAM193B, BANK1, BTG1, ARHGAP27, UQCRFS1, CHD3, RHOA, OGFRL1, USP16, OST4, DHX15, EAF2, AKAP8L, UBA52, NIPBL, SUSD6, GRK2, PPTC7, FGD3, MAP4K4, SKIL, PARP9, NXF1, IFRD1, TENT5C, ADAM17, PHF11, SLC25A5, KDM4B, ZKSCAN1, SYNGR2, AHNAK, HECTD4, SLC4A7, RESF1, SRP14, NPEPPS, SYVN1, LIMD1, SYMPK, TARDBP, TRIM44, RPL29, MYH9, OAZ1, RBM12, PSMB6, ATP2A3, SPG11, MDFIC, COL19A1, SERP1, USP47, RICTOR, PKN2, ARID2, PDLIM1, HIF1A, FNBP1, ADCY7, TET2, RPL5, TBC1D1, DDX39B, RFX3, BTG2, DNAJA1, TSC1, ATXN7, DEF8, ATM, AKNA, MT-ND6, HNRNPA2B1, SFSWAP, PHTF2, BRD9, TMEM14B, UVRAG, SMAD3, RPL4, DTX3L, CARD11, WWC3, EP400, KMT2D, SRSF11, VDAC2, SLC39A10, ADARB1, PRPF38B, ZBTB11, SEMA4B, MACROD2, DDX21, ANKRD13D, ALOX5AP, CWF19L2, OAS1, ST13, CXCR4, DOP1B, TTC14, RPL22, PTPRJ, RNPC3, CCT7, CTBP1, PRPF8, ANAPC16, MARCKSL1, RPS27A, ARAP1, IGBP1, PARP10, UBR1, RPL28, POLR2B, PPIA, LEMD3, CHD4, TUT7, PFKL, RPL14, SMAD4, PABPN1, PDE7A, APC, CDK19, GOLGB1, STK38, CD38, IFNAR2, ING3, LGALS9, PPP6R2, SLC38A2, SUGCT, HP1BP3, DENND4B, LYZ, TGOLN2, HLA-DMB, SMG7, UBE2J1, GNA13, TENT4A, ATR, POM121C, WIPF1, EZR, HNRNPL, KDM5A, ABCF1, SRSF10, CAMK1D, FCHSD2, PPP4R3B, RPL30, RPS6KA3, PDE4D, ZBTB1, HIP1R, ID3, CELF2, ZFP91, SLC25A3, RSL24D1, BCL2, MIF, XRN1, HLA-DPB1, MAPK1, TRIM38, PRRC2B, ISG20, BTK, BRK1, PDCD6IP, ACTR2, IFT57, HLA-C, IL10RA, TULP4, CTSH, FAM53C, IER2, TPM4, SLC35E2B, ULK1, IFITM2, UBXN7, TNRC6A, RCSD1, NOTCH2, EWSR1, GTF2I, RPL8, NIBAN3, SPINT2, TUT4, RAC2, DNAJB14, KLC1, TRA2B, DHX36, USP22, TAPT1, EGR1, NUMA1, SRRM2, HERC6, INTS6L, ARLN, DDX60, LIMS2, DDX60L, SAFB2, ATG101, U2AF1, KDM6A, PFN1, ACAP2, NDUFB4, RABAC1, PPP1R15B, RPL27A, PHF21A, MON2, SMARCA4, SOX4, KLF6, RBM39, NPM1, IFIT3, CDKN2D, CCNT2, ZDHHC21, IREB2, INPPL1, MKNK2, UPF2, HINT1, ATP2B1, BCL7A, PARP15, USP28, RALGPS2, STAG1, ZEB1, SYNE2, FLNA, TNFRSF18, SCAF11, ARHGEF2, STAT2, MYO15B, ARHGAP4, TMEM258, FBXW7, MBTPS1, TBC1D10C, JMJD1C, EIF3E, ZNF318, RHOB, EIF4G2, PCSK7, WAC, PSME2, PSMA7, GABPB1, NUP160, ANKRD12, PRR7, DTX1, TSC22D3, STK4, IKBKB, ELK4, OGT, NCOA3, ARHGDIA, DCAF8, WASHC4, RPL17, ANKLE2, PI4KA, SPIB, TXNIP, CTC1, CDC25B, VPS8, SLC38A1, CD99, RPS20, TBC1D15, ZBTB43, RBM6, ANKFY1, AP1B1, ARL4C, ZNF331, DOCK11, INTS1, YPEL5, BOD1L1, TNFRSF13C, SP100, LARP4B, HSP90AB1, CUX1, SIPA1, ARHGEF7, PHC3, PHF10, SIN3A, HLA-DQA1, HOOK3, CDK6, CAST, HCK, ETF1, IQSEC1, RPL41, UQCR10, FCRL3, NCR3, ADAM19, ODC1, DENND3, PPP1R10, AHDC1, OSBPL10, BSDC1, FCRL2, TSPYL2, JARID2, CNOT2, NDUFA12, NAIP, CBLB, PLD4, RPL26, ZBTB7A, MCOLN2, RB1, COPS9, RPL13, EVI2B, FOS, RBM25, SIRT7, MPHOSPH8, NFATC2IP, RASGRP1, KLF3, CUL3, CXXC5, CSKMT, ZRANB2, BTN2A2, MBNL1, DGKD, TAF1D, RPS12, FCRL1, FCRL5, EPSTI1, PPP1CC, FAM111A, RPS16, PRELID1, KDM2A, NFX1, RPL21, CYP20A1, ILF3, MAP1LC3B, TMC6, SCAF8, COX6C, INTS3, TCERG1, RPS21, GRHPR, CCNT1, RPS8, HEXD, PUM1, NFAT5, EIF2AK2, ERBIN, IGLL5, ABCA7, UBE2D3, BACH1, RPSA, IRF1, ANKRD17, ITCH, H1-2, ALDOA, DNPH1, SUPT5H, RNF4, PPP1R2, USP10, UBE2L6, IKZF1, RGS10, SHFL, COLGALT1, TACC1, SLC2A3, ZBTB37, MYO1G, TBC1D22A, ARIH1, ATP5PO, ZNF281, SUGP2, SENP6, HBA1, CCAR1, SNRNP200, CXCR5, FCER2, DMTF1, TTC3, BBX, CAMK2D, SATB1, GNG2, SNRPD2, COX7C, SORL1, UFC1, TOP2B, NXPH4, RIC3, SOS1, COBLL1, EIF4A2, ARHGAP45, PUM2, PPM1A, RAB3GAP2, AKT2, ARPC3, PTMA, PBXIP1, RPS9, NSA2, UCP2, TLE4, RPS4X, CD44, C1QBP, VPS13D, FOSB, TAPBP, ADD1, COTL1, YWHAZ, SIRAL2, EIF4A3, LSM2, KMT2B, SSR4, PLEKHA2, JUND, ZBED6, ATP5PD, NFATC3, YME1L1, PCNX4, DYRK1A, PLEKHM2, PPP6R1, PPP2R5C, CDK12, RPL6, CD82, PEG10, RPL10A, B2M, WSB1, PTBP2, DDX17, GAPDH, CHCHD2, ATP5MK, FAM193A, MBD3, DDX6, DDX42, WDR11, LY9, NFKBID, GPR183, BST2, MIS18BP1, RASGRP2, STT3B, SCAMP4, SIPA1L3, BMP3, ALOX5, RSRC2, DNASE1, RPS29, ATP5PB, BMP2K, IVNS1ABP, MARF1, DDX39A, OSTC, CEMIP2, CIITA, COX5B, ATAD2B, WDR26, CHML, KAT6B, NDUFB2, RREB1, PLPP5, KMT2C, MTSS1, SMC6, PDE4B, HERC4, CD46, PCNX1, PPP1R14B, MAN1A2, TCL1A, PLSCR1, RPL35A, RPL38, LPP, ADAM28, POU2F2, MAPK8IP3, IGF2BP3, PNISR, RPS4Y1, NSUN6, RPLP1, GRIPAP1, RPL35, NACA, PIEZO1, MAP2K3, ESCO1, CD164, SPG7, HERC2, TASOR2, ADD3, BAZ1B, ARAP2, SH3BP2, UBE2G2, HEXIM1, BAZ2B, RBM4, RABGAP1L, XIAP, RUBCN, RIPOR1, MAP4, PCF11, UXT, BLTP1, MT-ND5, PPP3CC, PAN3, TRIM33, MAP3K1, UBE2O, ZNF83, RPS25, CFLAR, NOL8, YBX1, MALT1, RPL37, PTK2B, GNG5, USP7, FYTTD1, MEX3C, ZNF335, RAB30, CD69, GGA2, SEMA4D, PREX1, RPL18, ZNF608, CARD8, NLRP1, CCR7, NFKB1, MCL1, RAF1, H3-3A, PPP1R12A, NUP107, BTF3, TAP1, PLCG2, SPEN, TRIP11, SKI, ZMYM2, ANKRD10, SSR2, BAZ2A, MGAT5, CCDC14, PHF20L1, MDM4, IKZF3, PPP1R16B, RSRP1, U2SURP, TLK2, UQCR11, C1orf56, MYO1E, TAOK1, NR4A2, RABL6, BICD1, RRAS2, ICE2, PLEK, PTPN6, CELF1, HMBOX1, ATP5MC3, SKIC3, NCBP3, CLEC2D, SSBP2, WDFY4, DNAJB11, KMT5B, MTMR1, LST1, HLA-DQA2, TOMM7, EZH1, PLXNA3, TNK2, GABBR1, HBG2, MT-ND1, MOB3A, MYO9A, EVL, KMT2A, PKIG, DGKA, DAD1, LYST, TRAF3IP3, CENPC, MT-CO3, COX4I1, CEP290, RNF19A, FBXO11, RPS26, ZNF292, TPT1, PTCD3, BTBD7, JCHAIN, FUT8, MAU2, ZNF800, TMEM63A, BDP1, PHACTR4, ANAPC11, PLEKHA1, TNFAIP3, SH2B3, SWAP70, NLRC5, ZNF91, SH3BGRL, THOC2, UBN2, ST6GAL1, TBC1D9, AEBP1, SAFB, HOPX, BRD2, NDUFA11, SPOPL, HSPB1, PIK3R1, SUMO1, LENG8, STX7, FBXL20, ARHGAP15, CFL1, CD81, CMTM7, SLC25A36, ISCU, PHF3, RPS7, RSF1, CHD6, FYRD1, ANKRD36C, SCPEP1, NSF, COXFA4, SPCS1, SLC44A2, CDK11A, CDC42SE2, KHNYN, RPS15A, SIK1, CHI3L2, CEP135, MT-ND4, PSMB9, UQCRH, CD22, ZNF518A, ADK, RPS3A, CCDC69, REV3L, AVL9, HNRNPD, UBE2I, ZFYVE16, LRRC58, MARK3, PWWP2B, RARA, SEC11A, RPS24, PTBP3, RPLP2, CD37, KDM6B, RELCH, RHBDF2, RPL22L1, CLASRP, TRA2A, XPO1, VPS13A, RPL13A, SMAP2, TBL1XR1, PRKCE, HIPK1, CRTC2, TFRC, COX8A, STRBP, N4BP2, SMIM14, G3BP2, EIF3H, RRBP1, MS4A1, UBE2E3, JUP, SF3B1, APRT, PRKCB, SLC35E3, HBB, ATP9B, CWC25, MT-ATP8, BIRC6, ARHGAP30, CD55, S100A10, CUL4A, RPL34, TMEM59, BIRC2, SEC61G, SMG6, UBA6, WASF1, ZNF316, TTC17, HLA-DRA, COX6B1, TUBB, PCM1, LYN, RPGR, ZNG1E, GMFG, SUMO2, HVCN1, SCIMP, PARP8, C6orf62, TNF, KLHL14, MGA, COX7A2L, TECPR1, LSM4, MTMR10, MARCKS, LCOR, ZC3H12D, OTUD4, WDR6, KDM3A, LMBRD1, EMP3, MYL12A, ARID1B, RPS15, BLNK, MAP4K1, IFI44, ZBTB10, ARFGEF1, GSTP1, CNTRL, KDM7A, PRKCSH, ODF2L, PCGF3, DBI, PPP1R15A, TSPAN14, DDHD1, LY86, HMGB1, ADAM23, STAT1, LRRFIP1, ACTG1, ORAI2, IL13RA1, HTT, CLASP2, FTH1, PIAS2, CDC16, NIN, RPL24, DUSP1, SPPL3, FXYD1, ARID5B, RPS23, EIF4G3, CHD8, SAP25, HRK, RPS19, GALNT10, PRP4K, ARHGAP17, OCIAD2, LBR, PIK3CA, USP3, RPL7, EIF5, UBC, PRRC2A, TCOF1, COX5A, PIM1, RBL2, DOCK8, DDX46, CCDC186, EIF3B, HNRNPA1, MYCBP2, AFTPH, MX1, SIPA1L1, SHOC2, PAFAH1B1, S100A9, MYADM, NEDD8, GOLGA3, SRSF4, DYNC1H1, YTHDC1, TRABD, USP4, BRWD1, SLMAP, CALR, LNPEP, ATXN2L, PRKAG2, ZMAT1, RPS2, CCDC88B, PSD4, RB1CC1, CD9, RPS14, SMAD2, SPOCK2, TRIM56, TLE5, ITSN2, EIF4G1, SUB1, DDIT3, CRIP1, RASA2, RPL12, GSAP, RPL3, PRKX, RGS1, TRPM7, MACF1, KRI1, DNM1L, PNN, STAT3, GSE1, MZT2B, RPL11, AP1G2, ITM2B, MYL12B, ASH1L, RPL9, GNB5, MX2, CHD9, MICAL3, CHD1, RPLP0, RIPOR2, MED23, TTC7A, TUBB6, ATP5MC2, NUFIP2, ZFP36, CLK1, MT-CO2, ABI1, SNRNP70, MIDEAS, UQCRB, ZDBF2, ATF4, ERICH1, CLIP1, RPS13, NOP56, ICOSLG, UIMC1, SEC31A, UBR4, NCKAP1L, SRSF2, RPL39, RPL7A, BIRC3, PILRB, RLF, EIF3F, CAND1, HNRNPH1, PMAIP1, SNX9, FOXO1, TCF25, BCLAF1, SMDT1, GPATCH2L, PIK3CD, YBX3, MAVS, GTF3A, EMC10, RPL27, GPBP1, RAB11FIP1, FBRSL1, LONP2, PTPN7, SETD2, ZNF791, TIAL1, RPL32, FCMR, SMG1, ATP6V1G1, LUC7L, SELENOO, EHBP1L1, TOMM20, ETV6, KATNBL1, P2RX1, UTRN, PELI1, POLK, MT-CYB, CD2AP, S100A8, SPTAN1, SIDT2, PAG1, SLFN5, INTS6, MYSM1, DDX24, BTN3A1, HELZ, GLCCI1, CLEC2B, TRIM28, LDHB, CYFIP2, LRRC75A, RPS18, GPX1, GLS, ZCCHC8, HSH2D, OGA, ZC3H11A, PNPLA8, MZB1, CMPK2, IFITM1, RPL36AL, MCTP2, SON, TCF3, CD52, NUP210, FMNL1, CALHM6, USP9X, ATP2A2, RBM14, CSGALNACT1, CCDC141, ACIN1, CTNNB1, MTPN, EDEM1, PARK7, AP1G1, TMEM107, TP53INP1, ROCK1, RPL23A, HMGN2, PTPRC, C12orf57, DAAM1, RPS6, ARPC4, TTN, RPS11, CLNS1A, CDK13, TMA7, AFF1, DYNC2I1, ZNF160, WNK1, WDR74, TMC8, ATP6V1F, ANKRD44, ADAR, PMEPA1, HLA-DPA1, RALGAPA1, S100A4, RPS28, ZFP36L1, CHD7, CCDC6, PHIP, RNF114, COX7B, INPP5D, KLF2, ELF2, RSAD2, TRIP12, CCNL1, MSL2, ZNF266, VPS13B, RPL31, CHMP7, XAF1, MLLT6, SLC25A6, CNBP, FCGBP, IST1, NPC2, IRS2, HNRNPA3, ARHGEF1, RFTN1, MEF2A, LY6E, JTB, ITPR1, STAT6, MAN2A1, ADPGK, ZNF655, ZNF451, PCED1A, SECISBP2L, BPTF, MEF2C, MED13, KRT10, ZZEF1, METTL8, EBF1, ANKRD36, IRF7, ATF6B, NFKBIZ, RIF1, INF2, POGZ, CEP350, SIK3, USP15, PIKFYVE, GPATCH8, ELP2, IRF9, DUSP2, GPCPD1, TSPAN13, MEF2D, TRIB2, CEP95, IFIH1, YTHDC2, RPL10, GNG3, TCF4, VPS13C, AGO2, SLC2A1, DHX38, TAGLN2, DIP2A, NAMPT, GIT2, SH3TC1, CCDC191, PPIB, POLR2J3, FGD2, ZBED5, BLK, TUBA1A, SSH2, PRDM2, HECA, SLC25A37, IFI44L, ZBP1, DHX9, AKAP17A, SHPRH, BCL2L11, RGS2, PEBP1, MAP4K2, FADS3, EIF3K, STK17A, RC3H2, NKTR, MT-ATP6, CD19, CSNK1D, ENTPD4, COX7A2, AKAP13, SECISBP2, SIMC1, PIK3AP1, MYO5A, IRF8, ATF7IP, SH3BP5, AKAP11, SPTBN1, ICAM3, NSD3, MME, PAX5, HERC5, VAV3, AQR, RPS6KA5, CLIC1, ARGLU1, SCFD1, ISG15, KANSL1, ZEB2, EIF2AK3, RABEP1, NEMF, HYCC2, PRKD2, SOD1, SPAG9, SERTAD2, REXO1, RBM33, PRRC2C, HGSNAT, IFI35, MKLN1, TMEM154, PNPT1, KTN1, BRD10, VOPP1, TRIO, CD47, MAP3K8, ARID1A, ARHGAP24, ERAP2, PPDPF, DUSP5, PDK1, FCRLA, PDCD4, GOLGA8B, DCAF5, HERPUD1, SFPQ, SH2D3C, CYTH1, ATP5MG, CYLD, TIA1, GPX4, RPS17, DNAJC10, STK10, COPA, TRAK1, STRN3, RCOR3, PSMB3, CEPT1, STK17B, DDX3X, RASGRP3, PIP5K1A, RABGGTB, TMEM175, PTBP1, EEF1A1, ICE1, PARVB, EIF3D, GADD45B, LRRK2, WDR82, BICD2, ERGIC1, LPGAT1, ZMYND8, NUMB, BASP1, ANKRD11, KDM5C, GLUL, EIF3A, P2RX5, TMEM259, NFKB2, TSTD1, ZNF644, RPL37A, EP300, H1-10, PPM1K, ZNF107, NBPF19, UBE3C, EPB41, N4BP2L2, RTRAF, LUC7L3, GDI1, ABCD4, IWS1, AHCTF1, GHITM, MTMR4, HNRNPU, RAPGEF1, NFKBIA, HELZ2, ANKZF1, STAT5B, ZNF207, PHACTR1, DNM2, SMCHD1, CSRNP1, XPO6, IFI6, QSOX2, DYNC1LI2, RNF213, EIF5B, PFDN5, IFIT1, MLXIP, LAP3, EIF3M, USP18, SLC15A2, PLEC, TUG1, SYNRG, ZMYM6, ITGA4, TNFRSF13B, RPL19, SEL1L3, IL27RA
Column: jci-135-183607-s020.xlsx-B_cell-gene

Paper: PMC12043090
